Paper: PMC12117525
Gene lists read by software from the paper's tables and supplementary files (Rummagene). Names were converted to human gene symbols, whatever the organism studied; row order is not kept.

Column: Supplementary_Data1.xlsx-Supplementary_Table1-Table_SI_m7G_regulatory_genes
Genes (12): DCP2, AGO2, EIF4E2, EIF4G3, EIF3D, GEMIN5, EIF4E1B, EIF4A1, CYFIP1, DCPS, CYFIP2, EIF4E

Column: Supplementary_Data1.xlsx-Supplementary_Table1-Unnamed_1
Genes (13): NUDT1, IFIT5, LARP1, NCBP1, NUDT10, NUDT11, NCBP2, LSM1, NUDT16L1, NCBP2L, NCBP3, NUDT16, METTL1

Column: Supplementary_Data1.xlsx-Supplementary_Table1-Unnamed_2
Genes (9): NUDT7, TRMT112, NUDT4, WDR4, SNUPN, NUDT4B, NUDT3, RNMT, NUDT5

Column: Supplementary_Data3.xlsx-Supplementary_Table3-Table_SIII_DELs_associated_with_m7G
Genes (10): NUDT5, SNUPN, NUDT1, NCBP2, NUDT3, NUDT16, NUDT10, METTL1, EIF4A1, NUDT4
